Paper: PMC7823468
Source: Rummagene, which extracts columns of genes from supplementary tables. Genes are given as human symbols even where the study used another organism, and not in the table's order.

Column: antioxidants-10-00021.nxml--Protein
Caption: been found to play a key role in mitochondria-mediated apoptosis in MS lymphocytes (see **Table 1**)  Proteins involved in apoptosis resistance of lymphocytes in multiple sclerosisBcl2OPA1PHB2SIRT3OMA1ATG5
Genes (5): ATG5 OMA1 OPA1 PHB2 SIRT3
